Gene lists read by software from the paper's tables and supplementary files (Rummagene). Names were converted to human gene symbols, whatever the organism studied; row order is not kept.

Genes (23): ABCA8 ABO APOB APOC1 APOE BANK1 CELSR2 CUX2 HLA-C HMGCR HPR HS1BP3 LDLR NR1H4 OIT3 PCSK9 RPH3A TBL2 TIMD4 TNFAIP1 TOMM40 ZHX3 ZPR1
Column: 40795_2019_315_MOESM1_ESM.xlsx-Additional_file_1-Unnamed_4
Caption: provide better imputation performance for Japanese individuals than other SNP arrays with reference to **1**  Additional file 1. Genome-wide association studies for LDL cholesterol concentration among East Asians (Japanese, Chinese, Korean). Abbreviations: SNPs, single nucleotide polymorphisms; CHR, chromosome; MAF, minor allele frequency. aAlleles were presented as major/minor or reference/alternative. bEffect sizes are shown as β ± standard error (SE) or β [95% confidence interval (CI)]

Paper: PMC7050859
